Paper: PMC3836234 (part 1 of 7)
Gene lists read by software from the paper's tables and supplementary files (Rummagene). Names were converted to human gene symbols, whatever the organism studied; row order is not kept.

Column: NIHMS53739-supplement-6.xlsx-Gene_sets-Genes
Caption: The list of the specific gene sets analysed and their sources are available in **Supplementary Table 4**
Genes (27): AMOTL2, CCN2, SV2B, STXBP6, ADM, ABHD2, CHD1, ACTN1, GUCA1A, AAAS, KLRC3, THBS2, IL5, CD19, ABCC3, JUNB, CTSK, ABCA1, BCL2, BCL3, KRT34, AHRR, OAS1, CCL3, MMP1, ACTG1, CXCL1

Column: NIHMS53739-supplement-6.xlsx-Gene_sets-Unnamed_2
Caption: The list of the specific gene sets analysed and their sources are available in **Supplementary Table 4**
Genes (28): DACT1, PIP4K2B, ABCC4, PTGS2, CD69, OAS2, ABL2, MUC2, RNF34, FOXQ1, COL15A1, IL2, APCDD1, ADRA2A, ADCY2, S100A7, ALPP, NFKB1, STXBP6, COL5A1, SV2B, ADAM8, KLF10, IL9, FGFBP1, ADAM10, CSF2, ANKRD1

Column: NIHMS53739-supplement-6.xlsx-Gene_sets-Unnamed_3
Caption: The list of the specific gene sets analysed and their sources are available in **Supplementary Table 4**
Genes (27): AXIN2, SPARCL1, ABCC5, MUC5AC, IL1B, JUNB, ADAM8, BCHE, ANLN, ADRB2, NID1, KRT15, ADM, SERPINE1, PCOLCE, CCN2, CCR1, ALPP, ADAM9, NAV3, FMO3, MMP14, ALOX15, IL3, ACSS2, BDNF, CD86

Column: NIHMS53739-supplement-6.xlsx-Gene_sets-Unnamed_4
Caption: The list of the specific gene sets analysed and their sources are available in **Supplementary Table 4**
Genes (28): AXL, OLFML2B, DMC1, DIAPH3, EGR1, CSF2RA, TIMP2, MUC5AC, RPL29, FCER2, IL3RA, GPAT4, TXN, ERRFI1, CCND2, ADAMTS5, IL22, CHST3, CAPN6, ADAM8, CCN1, BDNF, CXCL8, TPRG1, MYH11, CD86, ANXA1, ARHGAP29

Column: NIHMS53739-supplement-6.xlsx-Gene_sets-Unnamed_5
Caption: The list of the specific gene sets analysed and their sources are available in **Supplementary Table 4**
Genes (29): SYCP2, SCARA3, CUX1, KRT34, DPYSL3, VCL, PPBP, LOXL1, CCN2, IFIH1, GPC3, CCL22, FOXP1, REEP1, AOX1, CDK4, CABLES1, INHBA, CXCL2, ADRB2, AXL, IL2RA, MUC5B, AKAP12, DNM3, CD44, CD247, ZFAND5, CCL11

Column: NIHMS53739-supplement-6.xlsx-Gene_sets-Unnamed_6
Caption: The list of the specific gene sets analysed and their sources are available in **Supplementary Table 4**
Genes (30): GSX2, CALD1, AKAP12, SPARCL1, FCER2, CCR1, COL18A1, STK17A, HPGD, HELZ2, FBLN5, CCND2, C3, BDNF, COL8A1, MRAS, CCN1, ZFAND5, CCN2, CXCL5, DCN, CD48, BICC1, VCL, TM4SF20, ALDH1B1, COL10A1, CCL26, PRSS23, CEACAM1

Column: NIHMS53739-supplement-6.xlsx-Gene_sets-Unnamed_7
Caption: The list of the specific gene sets analysed and their sources are available in **Supplementary Table 4**
Genes (31): BIRC5, ZNF385B, CCL13, DAB2, ERRFI1, CPEB2, RTP4, BTG2, CDKN2D, SERTAD4, CD1C, LPP, ICAM1, KLRC2, CD52, LCP2, ALG3, IL1B, CD69, PDE4A, TBX18, ANGPTL4, HMGA1, LRP1, FGF2, APLP2, BDNF, TRAM2, CXCL3, FGF9, PYCARD

Column: NIHMS53739-supplement-6.xlsx-Gene_sets-Unnamed_8
Caption: The list of the specific gene sets analysed and their sources are available in **Supplementary Table 4**
Genes (30): IL3RA, ITGB2, DKK1, CD8A, SELL, ANAPC1, SVEP1, NOCT, DMC1, ANGPTL4, ACTA2, VCL, IL10, CXCL2, KPNB1, CIDEB, CXCL8, CCL7, OLR1, FMN2, CCN1, TIMP1, CD86, BBOX1, IL2RA, BICC1, C1R, RGS6, MMP2, FLRT2

Column: NIHMS53739-supplement-6.xlsx-Gene_sets-Unnamed_9
Caption: The list of the specific gene sets analysed and their sources are available in **Supplementary Table 4**
Genes (30): SLC38A1, AXL, CENPA, ARG2, GABPB2, MAFF, CXCL8, PTGS2, GPR161, SAMHD1, KRT34, BAG3, ARG1, ID3, CXCL5, FRY, CAPN6, CDC20, TPM2, NDN, CD24, CDC25A, OLR1, PIM1, CXCL1, DUSP5, COL4A5, CXCL14, NAXE, BTG2

Column: NIHMS53739-supplement-6.xlsx-Gene_sets-Unnamed_10
Caption: The list of the specific gene sets analysed and their sources are available in **Supplementary Table 4**
Genes (32): GK, C1QTNF6, TM4SF20, GZMA, TAF1C, F2RL2, LY96, DAW1, TUBB6, ARHGAP8, ZYX, KIT, E2F3, TGFB3, AMPD3, DDR1, ARHGAP22, ISG20, CDK6, PSCA, ETV5, GGH, NUCLEOLIN, UHRF1, ATRNL1, GBP1, MSX2, CCL22, ARHGEF9, KRT4, CHST10, BAK1

Column: NIHMS53739-supplement-6.xlsx-Gene_sets-Unnamed_11
Caption: The list of the specific gene sets analysed and their sources are available in **Supplementary Table 4**
Genes (31): CTSS, IER2, BMAL2, CCL19, DUSP6, F3, BMAL1, IL5RA, UPP1, MLLT11, HSD3B1, MATK, COL6A1, EDNRA, STXBP6, AIM2, CDKN2C, ALDH3A1, PDCD2, MMP12, KLHL41, GJA5, FRZB, LOX, ACVR1, TRAF3, COL5A3, FXYD3, ARID3A, SLC38A2, CYP2E1

Column: NIHMS53739-supplement-6.xlsx-Gene_sets-Unnamed_12
Caption: The list of the specific gene sets analysed and their sources are available in **Supplementary Table 4**
Genes (30): GIMAP5, PEG3, BMAL2, ITGB2, ZBED2, TGFA, CCL17, EFNB2, FOSL1, PPP1R3C, RARRES2, F3, BCL2, MAGED1, CCL3, DUSP6, HTRA3, MT2A, ZNF385B, DTL, ATP2B1, CXCL14, SERPINA1, DENND5A, CENPF, MX2, ARID5A, ARHGAP29, OAT, CCN2

Column: NIHMS53739-supplement-6.xlsx-Gene_sets-Unnamed_13
Caption: The list of the specific gene sets analysed and their sources are available in **Supplementary Table 4**
Genes (32): CCL2, ETV1, CENPW, ASS1, NDRG1, FBLN5, CD69, FGFR1, MAML1, CCL16, COL6A3, FOSL1, ABCC1, ITGB2, COL4A3, GZMA, TGFB1, STK11, LHFPL6, IRF7, ATP2B1, CD36, CALCR, SOBP, RAP1A, ACTA2, LRRC8C, EGR2, ATIC, AKR1B1, CLIC1, FN1

Column: NIHMS53739-supplement-6.xlsx-Gene_sets-Unnamed_14
Caption: The list of the specific gene sets analysed and their sources are available in **Supplementary Table 4**
Genes (28): RCAN1, OLR1, CCND1, RRAGD, EIF4A2, CSF3, B3GNT5, GAS1, CXCR4, ABCC3, ATF3, FOS, CDK18, HOXA10, PEG10, THBS1, PIM1, F2RL1, TNF, SRF, CXCL8, APOA1, COL11A1, ATP2B4, LIFR, CCL7, NFATC1, CRIM1

Column: NIHMS53739-supplement-6.xlsx-Gene_sets-Unnamed_15
Caption: The list of the specific gene sets analysed and their sources are available in **Supplementary Table 4**
Genes (29): ETV5, MFAP5, BCS1L, SOX4, FCER1A, GPNMB, EIF2AK2, HSPA8, CCN2, SOCS1, BAG3, CYSLTR2, TNF, PDGFRB, CXCL1, EGR3, ARK2C, TUFT1, EPHA7, PIK3C2B, PLA2G4A, ATRNL1, B3GNT5, SRF, PLAAT1, FZD1, CCL2, TNNI2, BRAF

Column: NIHMS53739-supplement-6.xlsx-Gene_sets-Unnamed_16
Caption: The list of the specific gene sets analysed and their sources are available in **Supplementary Table 4**
Genes (28): CCND3, OLR1, GABBR2, AEBP1, G0S2, IL6, CISH, CYSLTR1, IFIT2, CCN1, IGFBP3, CLIC5, EHBP1L1, MRTO4, B4GALT1, EPO, CCL5, REST, EGR1, ITGBL1, PROS1, BGN, IRS1, PHLDA1, GZMB, ACTB, JUN, ID3

Column: NIHMS53739-supplement-6.xlsx-Gene_sets-Unnamed_17
Caption: The list of the specific gene sets analysed and their sources are available in **Supplementary Table 4**
Genes (29): MMP11, HBEGF, PARVA, TNFAIP6, ENPP3, CASP10, GRIN2A, ORC1, CCR5, ADISSP, SPRR3, SFTPD, DAB2, ITGB4, CCN2, ADGRA3, REEP1, JUN, TMEM131, LCP1, BHLHE40, MKNK1, MX1, SPC25, CISH, ACOT7, HSD17B2, EREG, KLHL41

Column: NIHMS53739-supplement-6.xlsx-Gene_sets-Unnamed_18
Caption: The list of the specific gene sets analysed and their sources are available in **Supplementary Table 4**
Genes (30): INHBA, CDK18, OGN, MAP7D2, SPRR3, GREM1, BCL6, STAT4, VASP, PDGFRL, TPM4, COL5A2, SLC25A4, BOK, DDAH1, LCP1, BIRC3, IL10, CCNG2, FUBP1, SOCS2, ERRFI1, SIDT1, NGF, IL10RA, PARP12, ADAM12, TGM2, RNF150, ARHGAP29

Column: NIHMS53739-supplement-6.xlsx-Gene_sets-Unnamed_19
Caption: The list of the specific gene sets analysed and their sources are available in **Supplementary Table 4**
Genes (28): FBLN1, IL13RA1, ACP3, MALL, PLSCR1, BMP1, ANKRD1, MATN1, SLC2A3, MTCP1, GREM2, COX7A1, PMEPA1, GABPA, PLEK, PIK3R1, IER3, FBLN5, ASAP1, PHF21A, LIF, FASTK, HSPD1, SOCS3, CDCA8, DSTN, TMPRSS15, PMP22

Column: NIHMS53739-supplement-6.xlsx-Gene_sets-Unnamed_20
Caption: The list of the specific gene sets analysed and their sources are available in **Supplementary Table 4**
Genes (29): CDK2, BMP6, RAI2, GABPB2, BMP2, IL6, IL13RA2, SV2B, PRR16, PLAC8, PDLIM5, TRAF3, EHF, QSOX1, RNPS1, LCN2, RECQL4, HHIP, PPP1R10, DUSP1, PTGS2, PSCA, DOK7, CCL3, ECM2, ACTA2, STXBP6, ISG20, ITGB2

Column: NIHMS53739-supplement-6.xlsx-Gene_sets-Unnamed_21
Caption: The list of the specific gene sets analysed and their sources are available in **Supplementary Table 4**
Genes (27): DUT, BDKRB2, ILF3, RUNX3, TP53, HMGA2, AGPAT2, CDK4, IL13, FEN1, POSTN, EGR1, ARGLU1, IL6, EPSTI1, TSHZ2, KMO, BMP2, THBS1, ROBO3, BMP7, GSTA2, SERPINB2, SERPINE1, PTGS2, TM4SF20, PRSS23

Column: NIHMS53739-supplement-6.xlsx-Gene_sets-Unnamed_22
Caption: The list of the specific gene sets analysed and their sources are available in **Supplementary Table 4**
Genes (29): ZNF33A, RAB12, HK2, RETREG1, CAMK2N1, SLC40A1, DEPDC1B, IFI27, MMP1, HBEGF, TNFRSF11B, ANKRD1, PTGS2, NR0B1, PCOLCE, RPS9, ALCAM, APC2, ARK2C, MYC, TMEM47, HOXB3, ITGAM, EMD, IRF9, CDKN2D, ECT2, SYNE3, CFLAR

Column: NIHMS53739-supplement-6.xlsx-Gene_sets-Unnamed_23
Caption: The list of the specific gene sets analysed and their sources are available in **Supplementary Table 4**
Genes (27): HOXB4, VLDLR, PXDN, SNTG2, JUNB, ACP5, CCR6, SMARCA1, CAPN2, CDK18, RAB19, CGN, FLRT2, TLR1, SNAI2, CDC42EP3, JUN, AHNAK2, LITAF, F3, ADAM12, KDM1B, SOD2, EMP2, HS3ST1, CCNA2, ISG15

Column: NIHMS53739-supplement-6.xlsx-Gene_sets-Unnamed_24
Caption: The list of the specific gene sets analysed and their sources are available in **Supplementary Table 4**
Genes (29): PYGM, CCL3, SPP1, CLIC5, PRRC2A, UTP4, CEP128, OSBPL3, CBLB, C1QTNF3, TOP3B, PDLIM5, ATP2B4, CSF3, MYH9, PPP4R3B, DDX21, MMP3, HOXB6, DLK2, HTRA1, RASAL2, RRAD, CAPN3, MCM2, RBBP4, FERMT1, ETV5, CITED2

Column: NIHMS53739-supplement-6.xlsx-Gene_sets-Unnamed_25
Caption: The list of the specific gene sets analysed and their sources are available in **Supplementary Table 4**
Genes (22): HMGA2, REPS2, CASP3, FOSL1, UBC, SMURF2, PLAC8, LRRC17, PDLIM5, MCM3, SCIN, HSPA6, CCN2, CENPM, MMP10, SIDT1, SCARA3, HOXB8, AFP, FGF2, FERMT1, EGR1

Column: NIHMS53739-supplement-6.xlsx-Gene_sets-Unnamed_26
Caption: The list of the specific gene sets analysed and their sources are available in **Supplementary Table 4**
Genes (25): DST, FERMT1, MCM4, ANGPTL4, CALB1, MMP13, CDH2, FLNA, VGLL1, CARD9, NOCT, ACTA1, TMPRSS15, COL1A2, IL24, SERPINE2, COL1A1, FOSL1, KCNT2, SMARCA1, TTLL1, LHX1, PDLIM5, SMC2, RHOH

Column: NIHMS53739-supplement-6.xlsx-Gene_sets-Unnamed_27
Caption: The list of the specific gene sets analysed and their sources are available in **Supplementary Table 4**
Genes (24): TNFSF10, SPARC, COL5A1, TMEFF2, PLAU, CSF2RA, PTPRD, FSCN1, C1R, RFFL, PATJ, MAT2A, C6orf141, MCM5, CD151, TFCP2L1, ANXA2, IRF2BP2, RNF19A, TOX2, EFEMP1, TES, STXBP6, ZBED2

Column: NIHMS53739-supplement-6.xlsx-Gene_sets-Unnamed_28
Caption: The list of the specific gene sets analysed and their sources are available in **Supplementary Table 4**
Genes (24): FANCB, TRIB1, TULP4, CD47, COL8A2, MCM6, FSTL1, SPRED1, RNF19A, IFITM1, SLC25A24, NUP62, CD248, SOCS2, LIF, DUSP5, AKAP7, KLF6, ANGPTL2, MAP7D2, NEO1, CDH5, THSD4, DDAH1

Column: NIHMS53739-supplement-6.xlsx-Gene_sets-Unnamed_29
Caption: The list of the specific gene sets analysed and their sources are available in **Supplementary Table 4**
Genes (24): STXBP6, HBE1, MCM7, TNFSF10, TMEM171, LIF, CHIC2, MFAP2, LTA, CENPM, YES1, CLEC11A, RTN4, CALM2, ADORA1, LRRC8C, IFI44L, NAMPT, DDIT3, VNN1, TRIB3, TRIB1, STOX2, GADD45B

Column: NIHMS53739-supplement-6.xlsx-Gene_sets-Unnamed_30
Caption: The list of the specific gene sets analysed and their sources are available in **Supplementary Table 4**
Genes (26): INHBA, EPHA1, CALU, PKD2, LRP1, MSX1, MYC, PDLIM5, CD44, IER5, VCAM1, SOD2, BOP1, SGK1, SYDE2, CDC25C, DDAH2, COPZ2, CHSY1, ANKRD1, H1-0, CXCL10, OXCT1, ADAMTS1, GAS2L3, SLC7A11

Column: NIHMS53739-supplement-6.xlsx-Gene_sets-Unnamed_31
Caption: The list of the specific gene sets analysed and their sources are available in **Supplementary Table 4**
Genes (25): BAK1, CALU, IER5, FOSL2, DKC1, MAFB, CALD1, SFPQ, CD70, PDK4, DDX10, PDLIM5, CDK18, LRRC8C, ZC3H7B, TPTE, MIER3, RABGAP1L, NFIL3, SLC16A7, MCM10, DCN, GAS6, TGFB2, CLDN4

Column: NIHMS53739-supplement-6.xlsx-Gene_sets-Unnamed_32
Caption: The list of the specific gene sets analysed and their sources are available in **Supplementary Table 4**
Genes (24): MMD, DDX18, CXCL8, COL7A1, VARS2, MAT2A, SAA2, BNIP3, TLCD4, COXFA4L3, LIF, GGH, PNRC1, NKG7, FHL1, TUBE1, BLK, ITGBL1, CSF3R, CAPZA1, AHNAK, SYT1, CBLB, GREM1

Column: NIHMS53739-supplement-6.xlsx-Gene_sets-Unnamed_33
Caption: The list of the specific gene sets analysed and their sources are available in **Supplementary Table 4**
Genes (23): CTNNAL1, CST6, KIF23, GNAI1, ADORA2B, DGKA, CCR2, COTL1, EHF, CASP1, PTX3, TMT1A, MOAP1, COL5A2, FANCD2, SFRP4, GKAP1, TCF7, EPPIN, SRI, MYOCD, ZNF738, CNN1

Column: NIHMS53739-supplement-6.xlsx-Gene_sets-Unnamed_34
Caption: The list of the specific gene sets analysed and their sources are available in **Supplementary Table 4**
Genes (22): CRABP2, CCN2, CRYAB, ITGAL, PLCB4, MAGEB6, SPON1, GNAL, PEA15, MAPK6, COL5A1, TNFRSF1B, ADAMTS1, TFPI, NBL1, TGFB1I1, SERPINA3, GLIS2, MAT2A, CHI3L2, PNLIPRP3, DHODH

Column: NIHMS53739-supplement-6.xlsx-Gene_sets-Unnamed_35
Caption: The list of the specific gene sets analysed and their sources are available in **Supplementary Table 4**
Genes (22): KDM3B, ZYX, NKD2, DUSP8, GLS, CASP2, CREB3L1, NFIL3, KCNT2, FMO2, MET, NOP56, MMP2, RRM2, ARL4D, GPNMB, LTA, INHBA, DHRS1, ZNF235, TIMP2, CHI3L1

Column: NIHMS53739-supplement-6.xlsx-Gene_sets-Unnamed_36
Caption: The list of the specific gene sets analysed and their sources are available in **Supplementary Table 4**
Genes (23): PDP2, CDH17, CCL20, LOXL1, RARRES1, IL5, MAT2A, LCP2, TOX2, DKC1, TIMP3, SRF, CRLF1, SOD3, NOP16, AKAP12, HEXB, USP10, NID2, SELENOP, S100A11, NR2F1, TEF

Column: NIHMS53739-supplement-6.xlsx-Gene_sets-Unnamed_37
Caption: The list of the specific gene sets analysed and their sources are available in **Supplementary Table 4**
Genes (23): BLNK, TJP3, IDI1, ITGA3, ADAMTS1, CCNA1, LDHB, EHMT1, HLA-B, NCOR2, HMMR, TLR4, MAPT, ANKRD30B, TINAG, OSR1, MAT2A, CXCL2, SRF, CRYBA4, COL5A2, SERTAD4, NT5E

Column: NIHMS53739-supplement-6.xlsx-Gene_sets-Unnamed_38
Caption: The list of the specific gene sets analysed and their sources are available in **Supplementary Table 4**
Genes (20): CDC25A, CCNL1, AGFG2, GADD45A, CCL28, CRYBB1, MAGEC1, CXCL2, UTP20, OSR2, GREM2, SLC7A7, AQP3, THBS1, VCAM1, HLA-C, XDH, SMAD1, SPARC, MAT2A

Column: NIHMS53739-supplement-6.xlsx-Gene_sets-Unnamed_39
Caption: The list of the specific gene sets analysed and their sources are available in **Supplementary Table 4**
Genes (23): CCN2, PLSCR2, TCF4, FANCB, BHLHE40, SLC25A28, CARMIL3, RAD51AP1, R3HDM1, PAG1, BTG2, CDCP1, HSPA5, CDK7, ARC, DUOX1, ASPN, ABCD3, GREB1, USP9Y, CFHR2, ITGB2, MYOCD

Column: NIHMS53739-supplement-6.xlsx-Gene_sets-Unnamed_40
Caption: The list of the specific gene sets analysed and their sources are available in **Supplementary Table 4**
Genes (23): MSRB1, CSF1, HTRA1, ABHD8, HMGA2, CTTNBP2NL, DUSP2, SNAI1, MMP7, CHST11, PCDH7, NFKB1, TBX2, CTF1, DENND5B, CENPM, ANXA5, KIF20B, ITGB5, TNFAIP3, HIF1A, CALM1, ITGB2

Column: NIHMS53739-supplement-6.xlsx-Gene_sets-Unnamed_41
Caption: The list of the specific gene sets analysed and their sources are available in **Supplementary Table 4**
Genes (21): MATN3, ADAMTS1, PELI1, RAD51, CLC, DUSP22, CYP4X1, ACTN1, RYR1, PRF1, CTSK, RHOJ, TPM2, GLYAT, CTXN1, NT5E, LIMK2, LHFPL6, RELA, RPS20, TMEM47

Column: NIHMS53739-supplement-6.xlsx-Gene_sets-Unnamed_42
Caption: The list of the specific gene sets analysed and their sources are available in **Supplementary Table 4**
Genes (22): ST6GAL1, MACF1, PHF20L1, COL27A1, RPL6, EMP1, PDGFRL, ADAMTS2, THBS1, ID1, DUSP6, PTH, HPGD, CXCR4, AKAP5, LIF, SFPQ, EXPH5, CDC6, CAP1, NFIL3, KNG1

Column: NIHMS53739-supplement-6.xlsx-Gene_sets-Unnamed_43
Caption: The list of the specific gene sets analysed and their sources are available in **Supplementary Table 4**
Genes (23): MARCKS, EPS8L1, TRIO, SMC4, ODC1, CXCL10, CYP11A1, SLC6A13, SERPINE1, MEP1B, FHL1, PLXNC1, ADORA2B, DLG1, FBN1, H2BC5, NOS2, NFKBIE, KLF6, COL7A1, CASP4, CCDC18, MIER3

Column: NIHMS53739-supplement-6.xlsx-Gene_sets-Unnamed_44
Caption: The list of the specific gene sets analysed and their sources are available in **Supplementary Table 4**
Genes (23): IL1A, SAA2, CSNK1D, CEP128, ERBB3, IL6, MDFIC, CYP4A11, CCDC18, TMEM100, KCNA2, ALDH1A2, IGFBP6, OMD, PDE4B, MID1, CYP26B1, FHL2, PLPP1, SERPINF1, SKA1, IGFBP7, IRF1

Column: NIHMS53739-supplement-6.xlsx-Gene_sets-Unnamed_45
Caption: The list of the specific gene sets analysed and their sources are available in **Supplementary Table 4**
Genes (23): IER2, ITGB2, MSRB3, CDC42EP3, FAP, JUN, TSC2, ARPC1B, ERCC1, PRDM1, TRAFD1, GBP2, CALML4, CSNK1E, NRAP, TYSND1, PLCB4, CBX8, VCAN, CCN1, GUCA2B, ARHGAP25, SHCBP1

Column: NIHMS53739-supplement-6.xlsx-Gene_sets-Unnamed_46
Caption: The list of the specific gene sets analysed and their sources are available in **Supplementary Table 4**
Genes (21): TUBE1, ELL2, COL3A1, KLF7, BDKRB1, TNS4, AMPD1, CAPN2, MYO1C, PRDM6, SLC26A7, ARID5B, ORC1, CDKN2B, KIF14, FARSA, BMP2, THBS2, DAPK2, ENO1, MICALL2

Column: NIHMS53739-supplement-6.xlsx-Gene_sets-Unnamed_47
Caption: The list of the specific gene sets analysed and their sources are available in **Supplementary Table 4**
Genes (21): PDLIM5, ZBED2, DUSP5, MAD2L1, CXCL1, CLEC1B, KIZ, PTGS1, ARL4C, DCN, THRA, NDRG1, DCLK1, RUNX1, DNM3, CASP10, CDH11, CYP1A2, FGD6, KLF7, PLCB4

Column: NIHMS53739-supplement-6.xlsx-Gene_sets-Unnamed_48
Caption: The list of the specific gene sets analysed and their sources are available in **Supplementary Table 4**
Genes (24): ATXN1, TOP2A, HMGCR, NFKBIE, SEMA3C, FURIN, DAB2, CDK16, H2BC12L, FGF11, CXCL2, CNN3, ADAMTS1, EREG, FADS3, DGKA, TGM2, PDLIM2, SPX, SERPINB13, VCAN, ADGRE2, USP53, ITGAV

Column: NIHMS53739-supplement-6.xlsx-Gene_sets-Unnamed_49
Caption: The list of the specific gene sets analysed and their sources are available in **Supplementary Table 4**
Genes (22): ACTA2, PAX3, USP20, SERPINB2, ICAM1, PHGDH, DLGAP1, JAG1, TXNRD1, ENO3, CYTIP, BCL2L11, CYP1A2, FANCD2, ITGA3, TPM2, UHRF1, CXCL3, COL4A6, FOXO3, DCN, ASPM

Column: NIHMS53739-supplement-6.xlsx-Gene_sets-Unnamed_50
Caption: The list of the specific gene sets analysed and their sources are available in **Supplementary Table 4**
Genes (19): ZYX, GJA5, ESRRB, MSN, SORD, ERRFI1, VCAM1, CXCL5, TBXA2R, NFKBIA, KLF9, AJUBA, TPM1, CRLF1, MAT2A, PLCB4, BMP2, SHC4, PMP22

Column: NIHMS53739-supplement-6.xlsx-Gene_sets-Unnamed_51
Caption: The list of the specific gene sets analysed and their sources are available in **Supplementary Table 4**
Genes (21): SCHIP1, JMJD6, SPRY1, ZWINT, COL17A1, TNFRSF11A, HSD3B1, BMP4, CYP1B1, ATF4, NFKBIZ, MAN1B1, RASSF8, FLOT1, DOK4, TUBB3, HSD11B1, DAPL1, NID1, SRRM1, INHBA

Column: NIHMS53739-supplement-6.xlsx-Gene_sets-Unnamed_52
Caption: The list of the specific gene sets analysed and their sources are available in **Supplementary Table 4**
Genes (18): ANKRD1, ARL6IP1, DUSP22, CCL27, CAVIN2, CYP27B1, LOX, RARA, PTP4A1, H2AC25, FRY, SNAP23, LMNB1, ZBED2, BCL2, TUBB6, SERTAD4, EMP1

Column: NIHMS53739-supplement-6.xlsx-Gene_sets-Unnamed_53
Caption: The list of the specific gene sets analysed and their sources are available in **Supplementary Table 4**
Genes (18): ANKRD2, TSC22D4, ICAM1, IL6, CCL8, ANKRD1, RYR1, CYP2R1, EXO1, CTTNBP2NL, TGM2, TUBA4A, EGFR, COMMD5, FBXO32, STC1, SERPINE1, KPNA4

Column: NIHMS53739-supplement-6.xlsx-Gene_sets-Unnamed_54
Caption: The list of the specific gene sets analysed and their sources are available in **Supplementary Table 4**
Genes (16): CD55, SPP1, CD80, MYOCD, SLIT2, GIPR, MYH11, STK17B, B3GNT5, GAPVD1, EGFR, CCL4, TMEM171, SCRIB, SYTL2, SERTAD4

Column: NIHMS53739-supplement-6.xlsx-Gene_sets-Unnamed_55
Caption: The list of the specific gene sets analysed and their sources are available in **Supplementary Table 4**
Genes (15): DUX1, KIF23, NFE2L2, SOX11, ELK3, SCAF11, TCF4, NCOA7, CCL20, CTDSP1, PTGER4, DDX17, CD86, PROM1, SLC16A3

Column: NIHMS53739-supplement-6.xlsx-Gene_sets-Unnamed_56
Caption: The list of the specific gene sets analysed and their sources are available in **Supplementary Table 4**
Genes (21): ZNF292, PSG7, SGK1, TCF7, SLC23A2, PSMB4, MATN3, CASP2, CCDC85B, NT5DC4, ENPEP, VLDLR, LFNG, CALB1, TNFRSF11B, FADS3, FGFR2, GCNT2, FN1, BMP2, ADM

Column: NIHMS53739-supplement-6.xlsx-Gene_sets-Unnamed_57
Caption: The list of the specific gene sets analysed and their sources are available in **Supplementary Table 4**
Genes (20): OGN, ARID1A, NDST4, ENPP1, SH2D4A, CD55, EPHX4, IFNG, CASP3, SRGN, CCL2, CCN5, ENPEP, ITGB1, PCLAF, TRIO, INHBA, ARL6IP5, TGFBR3, WNT16

Column: NIHMS53739-supplement-6.xlsx-Gene_sets-Unnamed_58
Caption: The list of the specific gene sets analysed and their sources are available in **Supplementary Table 4**
Genes (21): GJC1, WTIP, CYP51A1, MAF, ADH1A, ELMO1, CXCL3, KRT15, SHCBP1, CCPG1, TLE1, CCDC18, DLL1, BIRC5, PDE6C, SRSF6, CCNH, CCR4, ERCC1, LIMA1, CBX5

Column: NIHMS53739-supplement-6.xlsx-Gene_sets-Unnamed_59
Caption: The list of the specific gene sets analysed and their sources are available in **Supplementary Table 4**
Genes (16): SLIT2, F3, DLST, JARID2, ICAM1, KCNT2, RAB21, SPATA22, TNFRSF19, CD24, DNAJC14, RELB, CD8B, TRAFD1, KLHL13, SPDL1

Column: NIHMS53739-supplement-6.xlsx-Gene_sets-Unnamed_60
Caption: The list of the specific gene sets analysed and their sources are available in **Supplementary Table 4**
Genes (19): UBAP1, DAB2, MGP, PLK4, TNFRSF21, STK38, HLA-DRA, TNFAIP3, CDC45, IGFBP3, STMN1, ACSL1, ISM1, SRPX2, FARP1, SUPT6H, DNAJC6, CDC25C, MYBPH

Column: NIHMS53739-supplement-6.xlsx-Gene_sets-Unnamed_61
Caption: The list of the specific gene sets analysed and their sources are available in **Supplementary Table 4**
Genes (17): BIRC3, TGFB2, PRR16, MATN3, HBEGF, RRAD, DPP10, AMPD3, ELAVL2, TSC22D1, CADM1, FBLIM1, ITGA5, CEBPB, GPRASP3, NRAP, CCND2

Column: NIHMS53739-supplement-6.xlsx-Gene_sets-Unnamed_62
Caption: The list of the specific gene sets analysed and their sources are available in **Supplementary Table 4**
Genes (19): PLLP, TGM2, DTL, ANXA2, ZNF608, ITGA5, TNFAIP2, CH25H, FBLN1, RGS16, FARSB, DUSP1, RCSD1, TWIST1, RGS5, C5orf15, NBEAL1, ORC1, TRA2A

Column: NIHMS53739-supplement-6.xlsx-Gene_sets-Unnamed_63
Caption: The list of the specific gene sets analysed and their sources are available in **Supplementary Table 4**
Genes (19): HLA-E, STARD8, SLIT2, PLK2, THBS1, PAX8, ACOX1, SLC7A5, CHUK, LMAN2L, PITPNA, CITED2, GEMIN5, TRA2A, YPEL1, CCNB1, IFIT2, DUSP4, FGF1

Column: NIHMS53739-supplement-6.xlsx-Gene_sets-Unnamed_64
Caption: The list of the specific gene sets analysed and their sources are available in **Supplementary Table 4**
Genes (17): TK1, DUSP5, CRABP2, ASS1, CLCN4, CEP55, CAVIN2, FHL2, NFKB2, TIMP3, ZNF93, FST, KDM6B, GOLGA2, RBM3, TAGLN, THBS1

Column: NIHMS53739-supplement-6.xlsx-Gene_sets-Unnamed_65
Caption: The list of the specific gene sets analysed and their sources are available in **Supplementary Table 4**
Genes (18): CD69, NFKB2, ZBED2, ADGRF1, CDCA7, COBLL1, TNNT2, EIF1, HBEGF, FHL3, SEMA3C, CXCL2, TP53INP1, DGAT2, SMOC2, CHFR, DUSP6, CNOT2

Column: NIHMS53739-supplement-6.xlsx-Gene_sets-Unnamed_66
Caption: The list of the specific gene sets analysed and their sources are available in **Supplementary Table 4**
Genes (18): PTGS2, FN1, CLIC3, SGO2, DPP4, RHOU, TNS1, PRKAG2, CRACD, LPAR2, DAB2, AMIGO2, IL1A, SYT8, FGFBP1, ENOX2, ECH1, PMEL

Column: NIHMS53739-supplement-6.xlsx-Gene_sets-Unnamed_67
Caption: The list of the specific gene sets analysed and their sources are available in **Supplementary Table 4**
Genes (17): CENPI, RIMS2, CAMK2G, NR4A3, IL1B, GADD45B, TOP2A, CASP3, GCDH, EFNB1, DRAM1, HK2, NLGN4X, CAMK2B, RPH3A, TRMT1L, CPT2

Column: NIHMS53739-supplement-6.xlsx-Gene_sets-Unnamed_68
Caption: The list of the specific gene sets analysed and their sources are available in **Supplementary Table 4**
Genes (19): FSTL1, PRELP, CSF2, JAG2, STMN1, XBP1, GPAM, ZNF385B, TSPAN3, CCL2, SLC2A12, BIRC3, TRIOBP, EGR1, CREM, SPIN3, NUSAP1, UGGT2, BAG2

Column: NIHMS53739-supplement-6.xlsx-Gene_sets-Unnamed_69
Caption: The list of the specific gene sets analysed and their sources are available in **Supplementary Table 4**
Genes (16): TJP3, FBXO5, FSTL3, SERPINB4, MED24, LCN2, PDCL3, PHLDB2, NFKBIB, HS6ST2, CSF2RB, DBP, CCL4, GLDC, EHD1, GJA5

Column: NIHMS53739-supplement-6.xlsx-Gene_sets-Unnamed_70
Caption: The list of the specific gene sets analysed and their sources are available in **Supplementary Table 4**
Genes (16): CXCL6, LRRN1, CNTRL, VCAN, ING1, TNF, HSD3B1, ABCC3, LIMS2, HSPA1A, LIPC, FXYD5, NFKBIE, AKR1C4, ELK3, AURKA

Column: NIHMS53739-supplement-6.xlsx-Gene_sets-Unnamed_71
Caption: The list of the specific gene sets analysed and their sources are available in **Supplementary Table 4**
Genes (17): SCN2B, FRY, KDELR3, AKR1C1, CTSL, MLLT3, ERCC6L, NFRKB, IGFBP1, TMEM70, HSPA6, MRPL38, EPHA2, GPR88, SERPINB3, C1orf21, FZD1

Column: NIHMS53739-supplement-6.xlsx-Gene_sets-Unnamed_72
Caption: The list of the specific gene sets analysed and their sources are available in **Supplementary Table 4**
Genes (16): PRLR, PTGES, AHR, USF3, REL, FZD2, EREG, GINS4, GINS1, PAK6, INPP5D, TGM2, CXCR4, SLC25A37, NOP16, ENAH

Column: NIHMS53739-supplement-6.xlsx-Gene_sets-Unnamed_73
Caption: The list of the specific gene sets analysed and their sources are available in **Supplementary Table 4**
Genes (17): IER2, AVPI1, RELA, PIM2, UPP1, GINS2, VPREB1, KIF11, ANK3, PLXNA2, TMEM171, CYP1B1, HSPD1, DAW1, GADD45B, TMEM38B, BMPR1B

Column: NIHMS53739-supplement-6.xlsx-Gene_sets-Unnamed_74
Caption: The list of the specific gene sets analysed and their sources are available in **Supplementary Table 4**
Genes (14): LAMB3, MYO1C, GALNT10, ZNF367, IMP4, CSTF3, RELB, BCHE, FBXO9, BIRC3, DAAM1, KNL1, ID1, IGFBP3

Column: NIHMS53739-supplement-6.xlsx-Gene_sets-Unnamed_75
Caption: The list of the specific gene sets analysed and their sources are available in **Supplementary Table 4**
Genes (12): TLR4, FLT3LG, HOXA5, DNAJC12, TRIB1, POSTN, CAPN9, GBP2, IPO4, KNOP1, RGS5, DACT1

Column: NIHMS53739-supplement-6.xlsx-Gene_sets-Unnamed_76
Caption: The list of the specific gene sets analysed and their sources are available in **Supplementary Table 4**
Genes (15): PIK3C2G, TBXA2R, GLIPR1, TLR6, IRF9, SPRR1A, COL4A5, RRP1B, CENPA, RGS4, GLIS2, NT5DC4, CEACAM1, NPY2R, DKK2

Column: NIHMS53739-supplement-6.xlsx-Gene_sets-Unnamed_77
Caption: The list of the specific gene sets analysed and their sources are available in **Supplementary Table 4**
Genes (15): CCL11, TNFSF10, DMD, C3, ALDH3A1, ISM1, SRGN, GLUL, SMAP2, AIMP2, ASF1B, GCNT2, CDK13, PMP22, SERPINE2

Column: NIHMS53739-supplement-6.xlsx-Gene_sets-Unnamed_78
Caption: The list of the specific gene sets analysed and their sources are available in **Supplementary Table 4**
Genes (13): DAB2, DDX11, LIMA1, DNAJC6, AMIGO2, DNAJC3, ADGRG1, RHOB, COL19A1, PDZK1IP1, MTHFD1, IRF2, EIF2AK3

Column: NIHMS53739-supplement-6.xlsx-Gene_sets-Unnamed_79
Caption: The list of the specific gene sets analysed and their sources are available in **Supplementary Table 4**
Genes (12): EDA, LPP, GSTA2, GSDMD, DOK5, MAPKAPK3, FOSL1, WTIP, NAV1, ATP1B1, FEM1A, SELE

Column: NIHMS53739-supplement-6.xlsx-Gene_sets-Unnamed_80
Caption: The list of the specific gene sets analysed and their sources are available in **Supplementary Table 4**
Genes (15): CSRP1, DPPA4, HSP90AA1, FAM168A, CELF2, CCNE2, ZFP36, CCN1, IFNA21, NUP205, SELP, HPRT1, E2F1, KCNN4, SPATA22

Column: NIHMS53739-supplement-6.xlsx-Gene_sets-Unnamed_81
Caption: The list of the specific gene sets analysed and their sources are available in **Supplementary Table 4**
Genes (13): SLITRK6, SRF, DUSP6, CCL5, BRCA2, KHNYN, PAX4, PRR16, SNRNP200, HJURP, IER3, HSD17B2, CSRP1

Column: NIHMS53739-supplement-6.xlsx-Gene_sets-Unnamed_82
Caption: The list of the specific gene sets analysed and their sources are available in **Supplementary Table 4**
Genes (12): IL15RA, ANGEL1, FADD, AREG, GPR183, YES1, IGFBP3, FAM111B, COX7B, UBC, PCDH11Y, HSPB1

Column: NIHMS53739-supplement-6.xlsx-Gene_sets-Unnamed_83
Caption: The list of the specific gene sets analysed and their sources are available in **Supplementary Table 4**
Genes (14): LMCD1, NUF2, GJA5, EGR1, KLK11, HTR1D, IRAK1, IQCF1, FADS3, BEND3, CHN2, IL1R2, ID2, RGS16

Column: NIHMS53739-supplement-6.xlsx-Gene_sets-Unnamed_84
Caption: The list of the specific gene sets analysed and their sources are available in **Supplementary Table 4**
Genes (14): PAICS, TBC1D24, KPNA2, CYP3A43, AZGP1, CADM1, MYD88, SLIT2, IL1RN, TIMP2, FBLN1, EEF1A2, THBS1, PREPL
